Paper: PMC11337786
Source: Rummagene, which extracts columns of genes from supplementary tables. Genes are given as human symbols even where the study used another organism, and not in the table's order.

Column: 40001_2024_1783_MOESM3_ESM.xlsx-genelist-Protective_genes
Genes (46): AKAP14 BATF2 CD274 CD8A CEACAM20 CENPH CIITA CXCL11 CXCL9 EPSTI1 ESRRB ETV7 FABP2 FNDC8 FOXD4 GBP4 GBP5 GCH1 GCHFR GNLY GRIN3A GZMA GZMB HTRA4 IFNG IL32 IRF1 KCNJ10 KCNK10 KIR2DL4 KLKB1 LAG3 LAP3 MND1 MSX2 NLRP6 PARP9 PSMB10 SLC27A6 SLCO4A1 STAT1 TAP1 TGM3 TTPA UBE2L6 XKRX

Column: 40001_2024_1783_MOESM3_ESM.xlsx-genelist-Risky_genes
Genes (408): A2ML1 ABCA8 ABCA9 ABI3BP ACTC1 ADAM23 ADAMTS9 ADAMTSL3 ADCY4 ADCY5 ADRB2 AGT AHNAK AK5 AKAP6 AKR1C2 ALAS2 ANGPTL1 ANGPTL7 ANKRD1 ANXA1 APCDD1L APOA4 AQP1 ARG1 ARHGAP20 ART4 ASB5 ATP1A2 ATP2B2 ATP6V1B1 BMX BNC2 BPI C1QTNF2 C1QTNF3 C1QTNF4 C6 CA10 CACNA1I CAPN11 CAPS CASQ2 CBLN2 CCDC102B CCDC141 CCDC3 CCDC80 CCDC85A CD248 CD34 CD36 CD93 CDH23 CDH26 CDH5 CH25H CHRM2 CHRNA3 CITED4 CLDN1 CLDN9 CMYA5 CNTN1 CNTN2 CNTNAP3 CNTNAP3B COL12A1 COL14A1 COL15A1 COL1A1 COL1A2 COL21A1 COL24A1 COL3A1 COL4A5 COL6A1 COL6A2 COL6A3 COMP CORIN CORO2B COX7A1 CPNE8 CPXM2 CRLF1 CSGALNACT1 CSPG4 CST1 CTSF CTSG CTSK CUBN CYBRD1 DAAM2 DAB2 DBN1 DCLK1 DCN DDIT4L DENND2C DGKB DGKI DIO1 DIP2C DLC1 DLX5 DOK5 DSC3 DTNA EBF2 EDNRB EFEMP1 EFEMP2 EFHC2 EGFLAM EMCN EML1 ENAH ENAM ENG EPAS1 EPHA6 ERRFI1 F13A1 FABP4 FADS1 FAM110B FAM153A FAT3 FBLN1 FBLN2 FBN1 FBXO17 FGD5 FGF10 FGF2 FGF7 FIBIN FILIP1 FLRT2 FLT4 FNDC1 FOXC2 FOXD3 FOXF1 FOXF2 FRZB FUZ FXYD1 FXYD5 GDF3 GDF7 GLDN GLI3 GLIS1 GLIS3 GPC3 GPR87 GRIA2 GRIP1 GSTM5 GUCY1A2 HBB HEMGN HMCN1 HOXA2 HOXA5 HOXD1 HRC HSPB3 HSPG2 HTR1F IGF1R IGFBP5 IGSF21 IRAG1 IRGM ITGA7 ITGB3 JAM2 JPH3 KCNB1 KCNF1 KCNG1 KCNG3 KCNH1 KCNIP1 KLHL30 KLK5 KLK7 KRT17 KRT7 KRT81 LAMC2 LEF1 LGI1 LMO1 LMO3 LPAR1 LPL LPP LRRC55 LRRN1 LRRTM1 MAGEA3 MAP1A MATN2 MCAM MEF2C MEGF10 MEOX1 MEOX2 MFAP2 MFAP4 MFAP5 MMP2 MMP23B MN1 MOGAT1 MS4A3 MUC20 MUSK MUSTN1 MYL2 MYOC MYOCD MYOT MYOZ2 NAV1 NAV2 NDP NECAB1 NGF NGFR NID1 NMNAT2 NOTCH3 NOVA1 NOVA2 NOX5 NPR3 NPTX1 NPTXR NRK NRXN2 NRXN3 ODAD2 OGN OLFM1 OLFML1 OLFML2A OLFML2B OLFML3 OR51E2 PABPC5 PAPPA PCDH12 PCDH17 PCDH18 PCDH7 PCDHA12 PCDHA13 PCDHB4 PCDHB5 PCDHB6 PCDHGB5 PCOLCE PCOLCE2 PDE3A PDE7B PDE9A PDGFRB PDPN PEAR1 PGM5 PGR PHACTR3 PHKG1 PHLDA1 PKD1L1 PKD2 PLAC9 PLAGL1 PLP1 PLVAP PMEPA1 PMP2 PODN PRELP PRIMA1 PRPH2 PRRX1 PRSS12 PTCHD1 PTGER1 PTPRB PXDN PYGM PYGO1 RAB3IL1 RAET1L RAI2 RAMP2 RASA4 RASSF8 RCAN2 RGS11 RGS7BP RHOJ RIMS1 RNASE7 RNF150 RNF175 RP1L1 RPH3A RRAD RUNX1T1 RYR3 S100A2 SCARA3 SCN2A SCN2B SCN4B SELP SEMA3E SEMA5B SEMA6A SERPINA3 SERPING1 SESN3 SFRP1 SFTPD SGIP1 SH3PXD2A SHANK3 SHC4 SIX4 SLC16A2 SLC17A7 SLC1A7 SLC8A2 SLCO1C1 SLIT2 SLITRK5 SMOC2 SNCA SNX29 SOBP SOD3 SORCS1 SORCS2 SOX18 SPON1 SRPK3 SRPX ST8SIA2 STAC2 STK32A STOX2 SVEP1 SYNPO2 SYPL2 SYT16 TACSTD2 TAL2 TBX2 TCF4 TCF7L1 TEK TFF2 TFPI2 THBD THBS4 THSD7A THY1 TIE1 TLL1 TMEFF2 TMEM100 TMEM119 TMEM40 TMTC1 TNFRSF12A TNS1 TSPAN18 TUBB3 UNC13C VASH2 VCAN VGLL3 VIPR2 VWA2 VWF WNT5A WNT7B WWTR1 XG ZEB1 ZFPM2 ZNF135 ZNF208 ZNF354C ZNF385D ZNF423 ZNF521 ZNF649 ZNF704
